Paper: PMC5932280
Gene lists read by software from the paper's tables and supplementary files (Rummagene). Names were converted to human gene symbols, whatever the organism studied; row order is not kept.

Column: NIHMS903130-supplement-Supplementary_tables.xlsx-Table_S4-Supplementary_Table_4_Gene_expression_for_the_genes_located_in_associated_TADs_among_four_cell_lines_with_balanced_translocations
Caption: previous pilot study13, was set to maximize inclusion of 1,166 out of 2,504 samples (**Supplementary Table 1**)
Genes (30): TMEM170A MADCAM1 DIPK2A WDR5 CIMAP1D HELZ CHST6 MRPL35 CTRB2 SLC9A9 TMEM231 SPMAP2 CD8A CACNG5 CTRB1 RNF103-CHMP3 C2CD4C BCAR1 ADAT1 CD8B GABARAPL2 CACNG4 MIER2 CHST5 CHMP3 PLPP2 CACNG1 RNF103 RMND5A KDM3A
